Gene lists read by software from the paper's tables and supplementary files (Rummagene). Names were converted to human gene symbols, whatever the organism studied; row order is not kept.

Genes (6): PRDX4, TCEAL1, HSPA1A, ATR, TXN2, GAPDH
Column: SCI2018-3753547.nxml--Symbol
Caption: was normalized to GAPDH or actin gene. Primers and reaction conditions are presented in **Table 1**  The primers and conditions for qRT-PCR and Q-PCRHSP70p21ActinFOD1hCAThGPXTXN2PRDX4ATRGAPDH

Paper: PMC6323451
